Paper: PMC10582590
Source: Rummagene, which extracts columns of genes from supplementary tables. Genes are given as human symbols even where the study used another organism, and not in the table's order.

Column: rsos.230404.nxml-Table_1-S_cerevisiae
Caption: A sensitivity, while two others (Δatp11, Δidp1) were of rank B (figure 1 and **table 1**)  Schizosaccharomyces pombe deletion mutants that exhibited the lgs phenotype. Sixty-five lgs genes identified by screening gene deletion mutants were classified according to their predicted function(s). The common fission yeast gene names are listed along with the gene names of budding yeast and human homologues. As to those related to a human disease, names of the associated diseases are also listed (right-most column). See text and electronic supplementary material, table S1, for details–IDP1,IDP2,IDP3OGDHL,OGDHPDHBMDH2IDH3ANDI1SDH9,SDH1SDHCSDHDRIP1BCS1LUQCRC2UQCRC10SHY1SCO1,SCO2COX5BCOX19ATP2ATPAF1ATP5PFATP23COQ1COQ2COQ3COQ4COQ5COQ6COQ7COQ8A,COQ8BCOQ9COQ10SUPV3L1MTO1MTRF1L,MTRF1MRRFMRPL39MRPL1MGR2IMMP2LTOMM70HEM25TSPO,TSPO2SLC25A16SOD2TXN,TXNDC2,TXN2LCL3MSTO1DOHHMTHFD1CBS
Genes (35): ATP23, ATP5PF, ATPAF1, AVPR2, BCS1L, CBS, COQ2, COQ3, COQ4, COQ5, COQ6, COQ7, COQ9, COX19, COX5B, DOHH, IDH3A, IMMP2L, MDH2, MRPL1, MRPL39, MRRF, MSTO1, MTHFD1, MTO1, PDHB, PDSS1, SDHC, SDHD, SLC25A16, SOD2, SUPV3L1, SURF1, TOMM70, UQCRC2
